Paper: PMC11714195 (part 3 of 3)
Gene lists read by software from the paper's tables and supplementary files (Rummagene). Names were converted to human gene symbols, whatever the organism studied; row order is not kept.

Column: ADVS-12-2402421-s006.xlsx-2c_libDIA_100cells-Unnamed_1
Genes (1367): AAK1 AATF ABCC2 ABCC3 ABCF1 ABI1 ABL2 ABLIM1 ABLIM3 ACACA ACIN1 ACLY ADAM9 ADAR ADD1 ADD3 ADNP AEBP2 AFAP1 AFAP1L2 AFDN AFF4 AGPS AHCTF1 AHNAK AHNAK2 AIF1L AJUBA AKAP1 AKAP11 AKAP12 AKAP13 AKAP8 AKIRIN2 AKT1 AKT1S1 ALDOA ALKBH5 ALS2 AMFR AMOTL1 ANAPC1 ANAPC4 ANKHD1 ANKIB1 ANKLE2 ANKRD17 ANLN AP3B1 APBB2 APC APEH APLF APOO ARFGEF1 ARFGEF2 ARFIP1 ARHGAP1 ARHGAP12 ARHGAP17 ARHGAP21 ARHGAP29 ARHGAP32 ARHGAP35 ARHGAP39 ARHGAP5 ARHGEF1 ARHGEF10 ARHGEF11 ARHGEF12 ARHGEF16 ARHGEF18 ARHGEF2 ARHGEF26 ARHGEF28 ARHGEF35 ARHGEF5 ARID1A ARID4B ARK2N ARL6IP4 ARPC1B ARRB1 ASAP2 ASH1L ASMTL ASPSCR1 ATF2 ATF7 ATF7IP ATG16L1 ATL2 ATP13A1 ATP13A3 ATP2B1 ATRIP ATRX ATXN2 ATXN2L BABAM1 BAD BAG3 BAG6 BAHD1 BAIAP2 BAIAP2L1 BAIAP2L2 BAP1 BAZ1A BAZ1B BAZ2A BBLN BBX BCL2L13 BCL7B BCL7C BCL9 BCL9L BCLAF1 BCR BET1 BET1L BIN1 BIRC6 BMP2K BNIP2 BOD1L1 BORCS5 BPTF BRAT1 BRCA1 BRD3 BRD4 BRD7 BRMS1L BSG BUB1 BUB1B BUD13 C1orf35 C2CD2 C2CD5 C6orf132 C9orf78 CAAP1 CAD CALD1 CAMK2G CAMKK1 CAMKK2 CAMSAP1 CAMSAP2 CAMSAP3 CANX CARD11 CARHSP1 CARMIL1 CASC3 CAST CAV2 CBX5 CCDC120 CCDC6 CCDC86 CCDC9 CCDC9B CCM2 CCNB2 CCNK CCNL2 CCNT2 CCNY CCNYL1 CD2BP2 CD44 CDC25B CDC25C CDC26 CDC42EP1 CDC42EP4 CDC5L CDCA3 CDCA5 CDCA8 CDH1 CDK12 CDK13 CDK17 CDK18 CDR2 CDS1 CDS2 CDV3 CDYL CENPF CEP170 CEP170B CEP41 CEP43 CEP55 CERT1 CFL1 CFL2 CGN CHAF1A CHAF1B CHAMP1 CHCHD3 CHD1 CHD4 CHD8 CHLSN CHMP2B CHMP3 CIC CIRSR CIT CKAP2 CLASP1 CLASP2 CLASRP CLIP1 CLIP2 CLMB CLN3 CLNS1A CLSPN CLUH CNNM4 CNOT12 CNOT4 COBL COBLL1 COL17A1 COPA COPB2 COPE CPSF7 CRTC1 CRTC2 CRYBG1 CRYBG2 CRYBG3 CSRP1 CSTF2 CTDP1 CTDSPL2 CTNNB1 CTNND1 CTPS1 CTR9 CTTN CTTNBP2NL CUL4A CUL4B CUX1 CYBRD1 DAB2 DAXX DBN1 DBNL DCAF15 DCAF8 DCUN1D5 DDB2 DDHD1 DDX10 DDX21 DDX24 DDX47 DDX50 DDX51 DDX55 DEK DENND4A DENND4C DGCR8 DHX16 DIAPH1 DIAPH3 DIDO1 DKC1 DLG5 DLGAP4 DLGAP5 DNAJA1 DNAJC2 DNAJC21 DNAJC5 DNM1L DNMT1 DOCK10 DOCK5 DOCK7 DPM1 DSP DST DSTN DTD1 DYNC1LI1 DYNC1LI2 EAF1 EBAG9 EDC4 EEF1B2 EEF1D EEIG1 EFHD2 EFR3A EGFR EHBP1 EHBP1L1 EHD1 EHMT2 EI24 EIF2A EIF2S2 EIF3G EIF3J EIF3K EIF4B EIF4EBP1 EIF4ENIF1 EIF4G1 EIF4G3 EIF5 EIF5B EIF6 ELAC2 ELF1 ELF4 ELK3 EMD EML4 ENAH ENTR1 EP300 EPB41L1 EPB41L2 EPHA2 EPHB2 EPN1 EPN2 EPPK1 EPRS1 EPS15 EPS15L1 EPS8 EPS8L1 ERBB3 ERBIN ERCC5 ERCC6 ERCC6L ERICH1 ESCO2 ESF1 ESRRA ESS2 ESYT1 ESYT2 ETV6 EXOSC9 EXPH5 FAM117B FAM193A FAM53C FARP1 FBXL19 FBXO28 FBXO4 FCHO2 FGD3 FGD4 FHOD1 FIP1L1 FKBP15 FLII FLNA FLNB FLNC FLVCR1 FLYWCH2 FNBP1L FNBP4 FNDC3A FOSL2 FOXK1 FOXK2 FRMD6 FRYL FTSJ3 FUBP1 FUNDC2 FXR2 G3BP1 GAPVD1 GATAD2A GATAD2B GBF1 GEMIN5 GFPT1 GHDC GID8 GIGYF2 GINS2 GIPC1 GIT1 GLE1 GLI4 GMNN GNL1 GOLGA4 GOLGB1 GORASP2 GPAT3 GPATCH8 GPHN GPN1 GPRC5B GPS1 GRB10 GRIP1 GSK3A GTF2F1 GTF2I GTF3C1 GTF3C2 GTF3C3 GTF3C4 GTF3C6 GTPBP1 GZF1 H1-2 H1-3 H1-4 H1-5 HARS2 HAUS6 HCFC1 HDAC1 HDAC2 HDAC4 HDAC7 HDGF HDGFL2 HDLBP HECTD1 HERC2 HID1 HIRIP3 HJURP HMGA1 HMGXB4 HNRNPA1 HNRNPA3 HNRNPC HNRNPH1 HNRNPK HNRNPLL HNRNPU HNRNPUL2 HRH1 HS1BP3 HSP90AA1 HSP90AB1 HSP90B1 HSPA4 HSPB1 HSPH1 HTATSF1 HUWE1 IBTK ICE1 ICE2 IFI16 IFT38 IGF2BP2 IGF2R IL1A ILF3 ILRUN INCENP INPPL1 INTS1 INTS10 INTS12 IRF2BP1 IRF2BP2 IRF2BPL IRF6 IRS1 IRS2 ITCH ITGB4 ITPR3 ITPRID2 ITSN1 IVNS1ABP IWS1 JADE3 JCAD JMJD1C JPT1 JPT2 JUN KAT6A KAT7 KCMF1 KDM1A KDM2A KDM2B KDM3A KDM5C KHSRP KIAA1143 KIAA1217 KIAA1671 KIF18B KIF21A KIF23 KIF4A KIF7 KIFC1 KLC1 KLC2 KLC3 KLF16 KMT2A KMT2B KMT2D KPNA2 KPNA3 KPNA4 KRI1 KRR1 KRT13 KRT17 KRT18 KRT19 KRT5 KRT6A KRT6C KRT7 KRT8 KRT80 KTN1 L3MBTL2 L3MBTL3 LAD1 LAMTOR1 LARP1 LARP1B LARP4 LARP4B LARP7 LASP1 LATS1 LAYN LCP1 LEMD3 LEO1 LIG1 LIG3 LIMA1 LIMCH1 LMNA LMNB1 LMNB2 LMO7 LNPK LPCAT2 LPIN1 LPIN3 LRATD2 LRBA LRCH4 LRRC41 LRRC47 LRRFIP1 LRRFIP2 LRWD1 LSM14A LSR LUZP1 LYN M6PR MACF1 MADD MAGEB6 MAGED2 MAP1B MAP1S MAP2 MAP3K11 MAP3K2 MAP3K20 MAP3K7 MAP4 MAP4K4 MAP4K5 MAP7D1 MAP9 MAPK13 MAPK1IP1L MAPKAP1 MARCKS MARCKSL1 MARK2 MARK3 MARS1 MAST2 MAST4 MATR3 MAVS MB21D2 MBD2 MCM2 MCM3 MCM6 MCM7 MCRIP1 MDC1 MDN1 MECOM MECP2 MED1 MED13L MEF2D MELK MEX3D MFAP1 MIB2 MICAL3 MICALL1 MIDEAS MIGA2 MINK1 MIS18BP1 MISP MKI67 MLF2 MOCOS MON1A MORC2 MPDZ MPHOSPH10 MPHOSPH6 MPLKIP MPRIP MPZL1 MPZL2 MRE11 MRTFA MRTFB MSH6 MTA2 MTCH1 MTCL1 MTDH MTFR1 MTFR1L MTMR1 MTMR12 MTMR2 MYBBP1A MYCBP2 MYH9 MYO10 MYO18A MYO9B NAA10 NAA15 NACA NAF1 NAP1L4 NASP NAV1 NAV3 NBEAL2 NBN NCAPD2 NCAPG NCAPH NCAPH2 NCBP1 NCK1 NCOA3 NCOR1 NCOR2 NDE1 NDRG1 NDRG2 NDRG3 NEDD1 NEDD4L NEK9 NELFA NELFE NES NF1 NFATC2 NFATC2IP NFATC3 NFIB NFIC NFRKB NFXL1 NHERF1 NHS NHSL1 NHSL3 NIBAN2 NIFK NIPBL NKAP NKTR NMD3 NME1 NMNAT1 NMT1 NOB1 NOL12 NOL8 NOLC1 NONO NOP2 NOP56 NOP58 NOSIP NPM1 NR2C2 NRBP1 NRDC NSFL1C NSRP1 NSUN2 NSUN4 NUCKS1 NUDC NUFIP2 NUMA1 NUP153 NUP188 NUP205 NUP214 NUP35 NUP50 NUP88 NUP98 OCIAD1 OFD1 OGFR ORC1 OSBP OSBPL11 OSBPL3 OSTM1 OTUD4 OTUD5 PA2G4 PABIR1 PABIR2 PACSIN3 PAFAH1B2 PAGR1 PAICS PAK1 PAK2 PAK4 PALLD PALM2AKAP2 PALM3 PANK2 PARD3 PARD6B PARG PARN PATJ PATL1 PAXBP1 PAXX PBRM1 PCBP1 PCBP2 PCDH1 PCM1 PCNP PCNT PCYT1A PDCD4 PDIA6 PDLIM1 PDLIM2 PDLIM4 PDLIM5 PDS5A PDS5B PDXDC1 PEA15 PEAK1 PELP1 PER2 PEX1 PEX14 PEX19 PFAS PFKFB2 PFKFB3 PFKP PGM3 PGRMC1 PGRMC2 PHACTR4 PHC2 PHC3 PHF10 PHF14 PHF2 PHF3 PHF6 PHF8 PHIP PHKA2 PHKB PHLDB1 PHLDB2 PHRF1 PI4K2A PI4KB PIEZO1 PIK3C2A PIKFYVE PIMREG PITPNM3 PKM PKN1 PKN2 PKP2 PKP3 PLCB3 PLEC PLEKHA1 PLEKHA5 PLEKHA6 PLEKHF1 PLEKHG3 PML PNISR PNKP PNN POGZ POLR1F POLR1G POLR2A POP1 PPA2 PPAN PPFIA1 PPFIBP1 PPHLN1 PPL PPM1G PPM1H PPP1R12A PPP1R13B PPP1R13L PPP1R18 PPP1R2 PPP1R7 PPP1R9B PPP4R2 PPP6R3 PRCC PRKACA PRKACB PRKAR1A PRKAR1B PRKAR2A PRKD2 PRKDC PRKRA PROSER2 PRP4K PRPF31 PRPF38B PRPF40B PRRC2A PRRC2B PRRC2C PSEN1 PSIP1 PSMA5 PSMC3 PSMD1 PSMD2 PSMD4 PTDSS2 PTGES3 PTMA PTMS PTPN1 PTPN12 PTPN2 PTPN3 PUM1 PUM2 PWP1 PWWP2A PXN PYGO2 QSER1 RAB11FIP1 RAB11FIP5 RAB12 RAB3GAP2 RABEP1 RACGAP1 RAD18 RAD23A RAD23B RAF1 RAI1 RAI14 RALBP1 RALGAPA1 RALGAPA2 RALGPS2 RALY RANBP2 RANBP3 RAP1GAP RAPGEF6 RAPH1 RAVER1 RB1 RBBP6 RBM10 RBM14 RBM15 RBM15B RBM17 RBM23 RBM25 RBM33 RBM34 RBM39 RBM4 RBM6 RBM8A RBMX RCC1 RCOR1 REEP3 REEP4 REPS1 RERE RETREG2 RETREG3 RFC1 RGS3 RIC8A RICTOR RIF1 RIN1 RIOK1 RIOK2 RIPOR3 RLF RLIM RMDN3 RNF169 RNF20 RNF214 RPAP3 RPL23A RPLP2 RPP38 RPRD2 RPS2 RPS27 RPS3 RPS6 RPS6KA1 RPS6KA3 RPTOR RPUSD2 RRAS2 RRBP1 RREB1 RRP12 RRP15 RRP1B RSF1 RSL1D1 RSRC2 RTN3 RTN4 RUBCN S100A16 SAC3D1 SACK1B SACK1G SACK1H SAMD1 SART1 SASH1 SCAF1 SCAF11 SCAF4 SCAF8 SCEL SCFD1 SCRIB SDAD1 SDE2 SEC16A SEC22B SEC31A SEC61B SEC62 SENP2 SENP3 SEPTIN2 SEPTIN9 SERBP1 SETD1A SETD5 SETD7 SF1 SF3A1 SF3B1 SGPP1 SGTA SH2B1 SH2D3A SH3BP2 SH3BP4 SH3BP5L SH3KBP1 SH3PXD2B SHARPIN SHC1 SHCBP1 SHROOM1 SHROOM3 SIK2 SIN3A SIPA1 SIPA1L1 SIRT1 SIRT2 SKA3 SKIC2 SKP2 SLAIN2 SLC12A7 SLC16A1 SLC16A3 SLC1A5 SLC20A1 SLC20A2 SLC38A1 SLC46A1 SLC4A1AP SLC4A2 SLC4A7 SLC6A6 SLC7A5 SLC9A1 SLK SLMAP SLTM SLX4 SMAP2 SMARCA4 SMARCA5 SMARCC1 SMARCC2 SMC4 SMG1 SMG7 SMTN SNAP23 SNIP1 SNRNP200 SNRNP70 SNTB2 SNW1 SNX13 SON SORBS3 SOWAHC SOX13 SOX15 SP100 SP110 SPAG1 SPAG9 SPECC1 SPECC1L SPEN SPINDOC SPP1 SPRY4 SPTAN1 SPTBN1 SPTBN2 SQSTM1 SRC SRCAP SRFBP1 SRGAP1 SRPK1 SRRM1 SRRM2 SRSF1 SRSF10 SRSF11 SRSF6 SRSF9 SSB SSH3 SSRP1 STARD3NL STAU1 STIM1 STIM2 STK10 STK11 STK11IP STK3 STK4 STMN1 STRIP1 STRN STRN3 STUB1 STX1A SUB1 SUDS3 SULT2B1 SUMO1 SUN2 SUPT5H SURF6 SUZ12 SVIL SYMPK SYNRG SYTL4 SZRD1 TACC2 TACC3 TAF1 TAF12 TAF7 TAGLN2 TAMALIN TANC2 TAOK3 TASOR2 TBC1D1 TBC1D10B TBC1D15 TBC1D2 TBC1D22A TBC1D25 TBC1D2B TBC1D4 TBC1D5 TBC1D9B TCEA1 TCEAL4 TCF12 TCOF1 TCP1 TEX2 TFAP4 TFDP1 TFG TFIP11 TFPT THOC2 THRAP3 TIMELESS TJAP1 TJP1 TJP2 TJP3 TLE1 TLE3 TLN1 TMCC1 TMCO1 TMEM230 TMEM238 TMEM40 TMF1 TMPO TMSB4X TMX1 TMX2 TNFRSF25 TNIK TNIP1 TNK1 TNS3 TNS4 TOE1 TOM1 TOMM22 TOMM34 TOMM70 TOP1 TOP2A TOP2B TOPORS TOR1AIP1 TOR1AIP2 TP53 TP53BP1 TP53BP2 TPD52L2 TPI1 TPR TPRN TPX2 TRA2A TRA2B TRAF3 TRAFD1 TRAPPC12 TRERF1 TRIM24 TRIM25 TRIM28 TRIM47 TRIO TRIP10 TRIP12 TRIT1 TRPT1 TSC2 TSC22D4 TSLIG2 TTC1 TTC33 TTC7A TXLNA U2AF2 U2SURP UBAP2L UBE2E3 UBE2J1 UBE4B UBR4 UBXN7 UFD1 UHRF1 ULK1 UNG UPF1 UPF2 URI1 USP10 USP14 USP15 USP16 USP20 USP34 USP39 USP42 USP5 USP6NL USP7 USP8 USP9X UTP14A UTP20 VAPA VAPB VAT1 VCL VDAC1 VDAC2 VIRMA VPS50 VPS51 VRK3 VSIR WAC WAPL WASF2 WASHC2A WASHC4 WDHD1 WDR20 WDR26 WDR3 WDR33 WDR43 WDR44 WDR55 WDR70 WDR75 WIPF2 WIPI2 WIZ WNK1 WRAP53 WRNIP1 WTAP WWC1 XPC XPO4 XRCC1 XRN2 YAP1 YBX1 YBX3 YEATS2 YIPF6 YTHDC1 YWHAE YWHAZ YY1 ZBTB21 ZBTB7A ZC3H11A ZC3H13 ZC3H14 ZC3H18 ZC3H4 ZC3HAV1 ZC3HC1 ZCCHC2 ZCCHC8 ZDHHC5 ZFAND2B ZFAND5 ZFC3H1 ZFP91 ZFPM1 ZFR ZFYVE16 ZFYVE19 ZMYM3 ZMYM4 ZMYND8 ZNF106 ZNF148 ZNF185 ZNF281 ZNF318 ZNF385A ZNF512B ZNF530 ZNF579 ZNF609 ZNF768 ZNHIT3 ZNRF2 ZRANB2 ZSWIM8 ZYX ZZEF1

Column: ADVS-12-2402421-s006.xlsx-2d_libDIA_50cells-Unnamed_1
Genes (841): AAK1 AATF ABCF1 ABI1 ABL2 ABLIM1 ABLIM3 ACACA ACIN1 ADD1 ADD3 AFAP1 AFAP1L2 AFDN AFF4 AHCTF1 AHNAK AHNAK2 AKAP11 AKAP12 AKAP13 AKT1 AKT1S1 ALDOA AMOTL2 ANAPC1 ANKLE2 ANKRD17 ANLN AP3B1 APBB2 APC APLF ARFGEF1 ARFGEF2 ARHGAP1 ARHGAP12 ARHGAP17 ARHGAP21 ARHGAP29 ARHGAP5 ARHGEF16 ARHGEF2 ARHGEF5 ARID1A ARK2N ARL6IP4 ASF1A ASMTL ATF7IP ATG16L1 ATL2 ATRX ATXN2 ATXN2L BABAM1 BAD BAG3 BAG6 BAIAP2 BAIAP2L1 BAZ1A BAZ1B BAZ2A BBX BCL7B BCL9L BCLAF1 BCR BET1 BIN1 BIRC6 BNIP2 BOD1L1 BPTF BRAT1 BRD3 BRPF1 BSG BUB1 C1orf52 C9orf78 CAAP1 CAD CALD1 CAMKK1 CAMSAP2 CAMSAP3 CANX CARHSP1 CARMIL1 CASC3 CAST CBX5 CCDC6 CCDC86 CCDC9B CCNT2 CCNY CCNYL1 CD44 CDC42EP1 CDK13 CDK18 CDR2 CDS2 CDYL CENPF CEP170 CEP170B CEP43 CFL1 CGN CHAF1A CHAF1B CHAMP1 CHCHD3 CHD4 CHD8 CHLSN CHMP2B CIC CIRSR CLASP1 CLASP2 CLIP1 CLNS1A CLSPN CLTC CNOT12 CNOT4 COL17A1 COPA COPB2 COPE CRYBG1 CSRP1 CSTF2 CTDSPL2 CTNNB1 CTNND1 CTPS1 CTR9 CTTN CTTNBP2NL CUL4A DAXX DBN1 DCAF1 DCAF8 DDB2 DDX10 DDX21 DDX47 DDX51 DEK DENND6A DIDO1 DKC1 DLGAP5 DNAJC2 DNAJC21 DNAJC5 DNM1L DNMT1 DOCK5 DSG2 DSP DST DTD1 DYNC1H1 DYNC1LI1 EAF1 EBAG9 EDC4 EEF1B2 EEF1D EFHD2 EGFR EHBP1L1 EHD1 EHMT2 EI24 EIF2A EIF2S2 EIF3G EIF4B EIF4EBP1 EIF4ENIF1 EIF4G1 EIF4G3 EIF5B ELF4 EMD EML4 ENAH EPB41L1 EPB41L2 EPHA2 EPN1 EPPK1 EPRS1 EPS15 EPS15L1 EPS8 EPS8L1 ERCC5 ERF ESF1 ESYT2 ETV6 EXOSC9 FAF1 FBXL19 FBXO4 FCHO2 FGD3 FIP1L1 FKBP15 FLCN FLII FLNA FLNB FLNC FOSL2 FOXK1 FOXK2 FRMD6 FUBP1 FXR2 G3BP1 GAPVD1 GBF1 GEMIN5 GFPT1 GIGYF2 GIT1 GNL1 GOLGA4 GORASP2 GPAT3 GPATCH8 GPN1 GPS1 GSK3A GTF2F1 GTF3C1 GTF3C2 GTF3C3 GTF3C4 H1-2 H1-3 H1-5 HAUS6 HCFC1 HDAC1 HDAC2 HDAC7 HDGF HDGFL2 HECTD1 HID1 HIRIP3 HMGA1 HNRNPA1 HNRNPA3 HNRNPC HNRNPK HNRNPUL2 HS1BP3 HSP90AA1 HSP90AB1 HSPB1 HTATSF1 HUWE1 IBTK ICE1 ICE2 IFI16 IGF2BP2 IGF2R ILF3 INCENP INTS10 IRF2BP1 IRF2BP2 IRF2BPL IRF3 IRF6 IRS2 ITGA2 ITGB4 ITPR3 ITPRID2 ITSN1 IWS1 JCAD JPT1 JUN KDM1A KDM3B KDM5C KIAA1143 KIAA1217 KIAA1671 KIF18B KIF21A KIF4A KLC2 KLC3 KPNA2 KPNA3 KRI1 KRR1 KRT13 KRT18 KRT19 KRT5 KRT6A KRT7 KRT8 KTN1 LAD1 LAMTOR1 LARP1 LARP4 LARP4B LARP7 LCP1 LEO1 LIG1 LIG3 LIMA1 LIMCH1 LIMD1 LMNA LMNB1 LMNB2 LMO7 LRATD2 LRBA LRRC47 LRRFIP1 LRRFIP2 LRWD1 LSM14A LSR LYN MACF1 MADD MAP1B MAP1S MAP2 MAP3K11 MAP3K20 MAP3K7 MAP4 MAP4K4 MAP7 MAP7D1 MAPK13 MAPK1IP1L MAPKAP1 MARCKS MARCKSL1 MARK2 MARK3 MAVS MCM2 MCM3 MCM3AP MCMBP MCRIP1 MDC1 MECOM MED1 MICALL1 MICALL2 MIDEAS MINK1 MISP MKI67 MLF2 MOCOS MORC2 MPDZ MPLKIP MPRIP MPZL1 MPZL2 MRTFB MSH6 MTA2 MTDH MYBBP1A MYH9 MYO18A MYO9B NAA15 NACA NASP NAV1 NAV3 NCAPG NCAPH2 NCBP1 NCKIPSD NCOR1 NCOR2 NDE1 NDRG1 NDRG2 NDRG3 NEDD4L NEK9 NELFA NELFB NELFE NES NF1 NFATC2IP NFIC NFRKB NHERF1 NHSL1 NHSL3 NIBAN2 NIFK NIPBL NMD3 NOL8 NONO NOP2 NOP56 NPM1 NR2C2 NR3C1 NRBP1 NRDC NSFL1C NSRP1 NSUN2 NUCKS1 NUDC NUFIP2 NUMA1 NUMB NUP153 NUP188 NUP205 NUP98 OGFR OSBPL11 OSBPL3 OSBPL9 PA2G4 PABIR1 PABIR2 PACSIN3 PAICS PAK1 PAK2 PAK4 PALLD PALM2AKAP2 PANK2 PARD3 PARN PATJ PATL1 PAXX PBRM1 PCBP2 PCDH1 PCNP PCYT1A PDCD4 PDIA6 PDLIM2 PDLIM4 PDS5B PEA15 PELP1 PEX14 PEX19 PFKFB2 PFKFB3 PFKP PGM1 PGM3 PGRMC1 PGRMC2 PHACTR4 PHC3 PHF14 PHF3 PHF6 PHIP PHKA2 PHLDB1 PHLDB2 PHRF1 PI4K2A PIEZO1 PKM PKN1 PKN2 PKP2 PKP3 PLEC PLEKHA5 PLEKHA6 PLEKHF1 PLEKHG3 PML PNISR PNN POLA1 POLA2 POLR1F POP1 PPA2 PPAN PPFIA1 PPFIBP1 PPHLN1 PPL PPM1G PPP1R12A PPP4R2 PRCC PRKACA PRKAR1A PRKAR1B PRKD2 PRKRA PROSER2 PRP4K PRPF40B PRRC2A PRRC2B PRRC2C PSMA5 PSMD2 PSME3 PTDSS2 PTMA PTMS PTPN1 PTPN12 PTPN2 PTPN3 PUM1 PUM2 PWP1 PWWP2A PXN R3HDM1 RAB11FIP1 RAB11FIP5 RAD18 RAD23A RAD23B RAF1 RAI14 RALGAPA1 RALGPS2 RALY RANBP2 RANGAP1 RAP1GAP RAPH1 RAVER1 RB1 RBBP6 RBM10 RBM14 RBM15 RBM17 RBM23 RBM25 RBM39 RBM7 RCC1 REPS1 RERE RETREG2 RIC8A RICTOR RIF1 RIOK1 RLF RMDN3 RNF20 RPLP2 RPRD2 RPS27 RPS3 RPS6 RPS6KA3 RPS6KA4 RPTOR RRBP1 RRM2 RRP12 RRP1B RSF1 RSL1D1 RTN4 RXRA SACK1B SACK1G SACK1H SAFB SCAF1 SCEL SCRIB SEC16A SEC22B SEC61B SEC62 SEPTIN2 SEPTIN9 SERBP1 SETD1A SF1 SF3A1 SGPP1 SH2D3A SH3BP1 SH3BP4 SH3BP5L SH3KBP1 SH3PXD2B SHARPIN SIN3A SIPA1 SIPA1L1 SIRT1 SIRT2 SKA3 SKIC2 SLC12A7 SLC16A1 SLC30A1 SLC35H1 SLC9A1 SLK SLTM SMARCA5 SMARCC1 SMARCC2 SMC4 SMIM13 SMTN SNIP1 SNRNP200 SNRNP70 SNTB2 SNW1 SOX15 SP100 SPAG1 SPECC1 SPINDOC SPTAN1 SPTBN1 SQSTM1 SRC SRP72 SRPK1 SRRM1 SRRM2 SRSF10 SRSF11 SRSF6 SRSF9 SSB SSH3 SSRP1 STAU1 STIM1 STK10 STK11IP STK26 STK3 STK4 STMN1 STRIP1 STRN3 STUB1 SUDS3 SUMO1 SUN2 SUPT5H SURF6 SVIL SYMPK SYNRG SZRD1 TACC2 TACC3 TAF12 TAF7 TAGLN2 TANC2 TAOK3 TBC1D10B TBC1D22A TBC1D25 TBC1D4 TBC1D5 TCF12 TCF25 TCOF1 TEX2 TFAP4 TFDP1 TFIP11 TFPT THRAP3 TJAP1 TJP1 TJP2 TLE1 TLE3 TLN1 TMCC1 TMEM230 TMEM238 TMEM40 TMF1 TMPO TMX1 TMX2 TNIK TNK1 TNS3 TOE1 TOM1 TOMM22 TOMM34 TOMM70 TOP2A TOP2B TOR1AIP1 TP53 TP53BP1 TP53BP2 TPD52L2 TPI1 TPR TPX2 TRA2A TRA2B TRAFD1 TRIM24 TRIM28 TRIM47 TRIO TRIP10 TRIP12 TRRAP TSC22D4 TSLIG2 TTC1 TTLL12 TXLNA U2AF2 U2SURP UBAP2L UBE2E3 UBE2J1 UBE2O UBE4B UBR4 URI1 USP10 USP14 USP15 USP24 USP40 USP42 USP7 USP8 VAPB VCL VDAC1 VIRMA VPS51 VSIR WAC WAPL WASF2 WASHC2A WASHC4 WBP11 WDHD1 WDR26 WDR3 WDR44 WDR70 WDR74 WDR75 WIPF2 WIPI2 WIZ WNK1 WRAP53 WRNIP1 WTAP XPO4 XRCC1 XRN2 YAP1 YBX3 YTHDC1 ZBTB7A ZC3H11A ZC3H13 ZC3H14 ZC3H18 ZC3HAV1 ZC3HC1 ZDHHC5 ZFC3H1 ZFP91 ZFR ZFYVE16 ZMYM4 ZMYND8 ZNF106 ZNF148 ZNF185 ZNF281 ZNF318 ZNF579 ZNRF2 ZRANB2 ZYX ZZEF1

Column: ADVS-12-2402421-s006.xlsx-2e_libDIA_10cells-Unnamed_1
Genes (436): AATF ABCF1 ACIN1 ADD1 AFAP1 AFAP1L2 AFF4 AHNAK AHNAK2 AKAP11 AKAP12 ANKRD17 AP3B1 APBB2 ARFGEF1 ARFGEF2 ARHGAP1 ARHGAP29 ARHGEF5 ARL6IP4 ASH1L ATG16L1 ATRX ATXN2L BAIAP2L1 BAZ1A BAZ1B BAZ2A BCL9L BCLAF1 BET1 BIN1 BUB1B C2CD2 CAD CAMKK1 CAMSAP2 CANX CARHSP1 CAST CCDC6 CCDC86 CCDC9B CCNY CCNYL1 CD44 CDC42EP1 CDR2 CDYL CENPF CEP43 CFL1 CHAF1B CHD4 CIRSR CLASP1 CLNS1A CNOT12 COL17A1 COPA COPB2 CRYBG1 CSNK1A1L CTNNB1 CTNND1 CTPS1 CTTN CUL4B DAXX DBN1 DCAF8 DDB2 DDX21 DENND4C DKC1 DLGAP5 DNAJC2 DNAJC5 DNMT1 DSG2 DSP DSTN DYNC1LI1 EAF1 EBAG9 EDC4 EEF1B2 EEF1D EFHD2 EHBP1L1 EHMT2 EIF2A EIF3G EIF4B EIF4EBP1 EIF5B EPHA2 EPN1 EPPK1 EPS15 EPS8 EXOSC9 FIP1L1 FKBP15 FLII FLNA FLNB FLNC FOSL2 FOXK1 FRS3 FUNDC2 G3BP1 GAPVD1 GIGYF2 GNL1 GOLGA4 GORASP2 GPAT3 GPATCH8 GPN1 GTF2F1 GTF3C3 GTPBP1 H1-2 H1-3 H1-5 HAUS6 HCFC1 HDGF HDLBP HMGA1 HNRNPA1 HNRNPC HNRNPK HNRNPUL2 HSP90AA1 HSPB1 HTATSF1 HUWE1 IGF2R IRF2BP2 IRF2BPL IRF3 IRF6 ITPR3 ITPRID2 JCAD JPT1 JUN KIAA1210 KIAA1671 KLC2 KPNA2 KPNA3 KRR1 KRT13 KRT18 KRT19 KRT6A KRT7 KRT8 KTN1 LAD1 LARP1 LARP4 LARP7 LCP1 LIG1 LIG3 LIMA1 LIMCH1 LMNA LRBA LRRC47 LRRFIP1 LRRFIP2 LRWD1 LSM14A LYN MACF1 MAP1B MAP2 MAP3K7 MAP4 MAP4K4 MAP7D1 MAPK1IP1L MARCKS MARCKSL1 MAVS MCM2 MCRIP1 MDC1 MICALL1 MIDEAS MISP MKI67 MLF2 MORC2 MPRIP MTDH MYBBP1A MYO18A NACA NASP NCAPG NCOR2 NDRG3 NEDD4L NELFA NELFB NELFE NF1 NFIC NHSL3 NIBAN2 NIFK NIPBL NKAPL NONO NOP2 NOP56 NPM1 NRBP1 NRDC NSFL1C NSRP1 NSUN2 NUCKS1 NUDC NUFIP2 NUP205 NUP98 OGFR OSBPL3 PACSIN3 PAK1 PAK2 PALLD PALM2AKAP2 PARD3 PATL1 PCBP2 PCNP PCYT1A PDCD4 PDLIM4 PDS5B PEA15 PEX19 PFKFB2 PGM1 PGM3 PGRMC1 PHACTR4 PHF14 PHF6 PHRF1 PKN1 PKN2 PKP3 PLEC PLEKHA5 PLEKHA6 PLEKHF1 PML PNISR PNN POLR1F PPA2 PPAN PPFIBP1 PPHLN1 PPM1G PPP1R12A PPP4R2 PRKD2 PRKRA PROSER2 PRRC2A PRRC2B PRRC2C PSMA5 PSMD2 PTDSS2 PTMA PTMS PTPN1 PTPN12 PUM1 PUM2 PWWP2A PXN RAB11FIP1 RAD23A RAD23B RAF1 RB1 RBBP6 RBM15 RBM17 RBM23 RBM39 RBM7 RBM8A REEP4 REPS1 RETREG2 RICTOR RNF20 RPS3 RPS6KA3 RRP1B RSF1 RSL1D1 RTN4 SACK1H SCAF1 SCAF11 SCRIB SDE2 SEC16A SEC22B SEC61B SEPTIN2 SF1 SF3A1 SGPP1 SH3BP4 SH3KBP1 SIN3A SIPA1 SIPA1L1 SKA3 SKIC2 SLC12A7 SLC35H1 SLK SLTM SMARCA5 SMC4 SNIP1 SNRNP200 SNRNP70 SNTB2 SOX13 SOX15 SP100 SPECC1 SPTAN1 SPTBN1 SQSTM1 SRC SRP72 SRPK1 SRRM1 SRRM2 SRSF10 SRSF11 SRSF6 SRSF9 SSB SSH3 STAU1 STK10 STK3 STMN1 STRN3 SUMO1 SYNRG TBC1D10B TCOF1 TFAP4 THRAP3 TJAP1 TJP1 TJP2 TLN1 TMEM230 TMEM40 TMPO TMX1 TMX2 TNIK TNK1 TOM1 TOMM22 TOMM70 TOP2A TOR1AIP1 TP53BP1 TPD52L2 TPI1 TPX2 TRAFD1 TRIM28 TRIO TRIP12 TSC22D4 TSLIG2 U2AF2 UBAP2L UBE2J1 UBR4 USP10 USP14 USP15 USP7 USP8 VPS51 WDHD1 WDR3 WDR44 WDR70 WDR75 WNK1 WRAP53 WRNIP1 XRCC1 XRN2 YAP1 YTHDC1 ZC3H13 ZC3H14 ZC3H18 ZC3HAV1 ZC3HC1 ZDHHC5 ZFP91 ZFR ZFYVE16 ZNF185 ZNRF2 ZRANB2 ZYX

Column: ADVS-12-2402421-s010.xlsx-3b-Data_S3b_Summary_of_phosphosites_mapped_in_NSCLC_pathways_across_1000_-_10_cells
Genes (27): AKT1 ARAF BAD BRAF CASP9 DDB2 EGFR EML4 EML5 ERBB2 ERBB3 FOXO3 KIF5B MAP2K2 MAPK1 MAPK3 MET PLCG1 PRKCG RAF1 RB1 RNASE2 RXRA SOS1 STK4 STMN4 TP53

Column: ADVS-12-2402421-s005.xlsx-4a-Unnamed_1
Genes (39): AHNAK BCLAF1 CARHSP1 CCDC86 CFL1 CTNNB1 CTTN FLNA G3BP1 HNRNPA1 HSPB1 JPT1 KRT18 LIMA1 LRRFIP1 MAP1B MAP3K20 MAP4 MARCKS MISP NEDD4L NPM1 PDLIM4 PLEC PPP1R12A RBM39 RPS3 RTN4 SQSTM1 SRC SRSF9 STMN1 THRAP3 THUMPD2 TPI1 TTF2 USP14 ZNF185 ZYX

Column: ADVS-12-2402421-s005.xlsx-4a-Unnamed_18
Genes (47): AHNAK APOA4 ARHGEF16 BCL9L BRWD1 CANX CARHSP1 CFL1 CTNNB1 CTTN EIF5B EPPK1 FKBP15 FLNA G3BP1 HNRNPA1 HSP90AA1 HSPB1 JPT1 KRT13 KRT18 KRT7 LIMA1 LRRFIP1 LSM14A NPM1 OR6Q1 PARN PLEC PMFBP1 RAD23A RALY RBM17 RBM39 RSL1D1 RTN4 SPTAN1 SRC SRRM1 SRRM2 THRAP3 TJP2 TPI1 TRIM28 UBR4 YTHDC1 ZYX

Column: ADVS-12-2402421-s005.xlsx-4b-Unnamed_1
Genes (98): ABCF1 AHNAK AKAP11 ARHGAP1 BAG6 BCLAF1 CANX CARHSP1 CCDC86 CCNYL1 CD44 CFL1 COPA COPB2 CTNNB1 CTNND1 CTPS1 CTTN DBN1 DDX21 DYNC1LI1 EIF5B FKBP15 FLNA FLNC G3BP1 GPAT3 HDGF HMGA1 HNRNPA1 HSPB1 ITPR3 JPT1 KRT18 KRT7 KTN1 LARP1 LIMA1 LRRFIP1 LRRFIP2 LSM14A MAP3K7 MAP7D1 MARCKS MAVS MCM2 MCRIP1 MISP N4BP3 NACA NEDD4L NIBAN2 NPM1 NRDC NSUN2 OSBPL3 PDLIM4 PGM1 PLEC PRRC2C PXN RAD23B RALY RBM17 RBM39 RPS3 RSL1D1 RTN4 SACK1H SEC16A SEC22B SKIC2 SPECC1 SQSTM1 SRC SRRM1 SRRM2 SRSF10 SRSF9 SSB STMN1 SYT16 TCOF1 THRAP3 TJAP1 TJP2 TMEM40 TOMM22 TP53BP1 TPI1 TRIM28 TRIP12 UBE2J1 USE1 YAP1 ZNF185 ZNRF2 ZYX

Column: ADVS-12-2402421-s005.xlsx-4b-Unnamed_18
Genes (162): ABCF1 AHNAK ARHGAP1 BCL9L BCLAF1 CAD CANX CARHSP1 CCDC86 CCDC9B CCNY CD44 CENPF CFL1 CGN CNOT12 COL7A1 COPB2 CTNNB1 CTNND1 CTTN DBN1 DDX21 DNAJC2 DYNC1LI1 EEF1D EFHD2 EHBP1L1 EIF2A EIF4B EIF4G1 EIF5B EPPK1 FIP1L1 FKBP15 FLII FLNA FLNC FOXK1 G3BP1 GAPVD1 GPAT3 GTF3C3 H1-2 HCFC1 HDGF HMGA1 HNRNPA1 HSP90AA1 HSPB1 IRF2BP2 IRF2BPL ITPR3 JPT1 JUN KPNA2 KRT18 KRT19 KRT6A KRT7 KTN1 LARP1 LIMA1 LMNA LRRFIP1 LRRFIP2 LSM14A MAP7D1 MARCKS MAVS MCM2 MDC1 MISP MKI67 MLF2 MTDH MYBBP1A N4BP3 NACA NCOR2 NHSL3 NIBAN2 NIPBL NOLC1 NOP2 NOP56 NPM1 NRDC NSFL1C NSUN2 NUCKS1 OR6Q1 OSBPL3 PALM2AKAP2 PARD3 PARN PATL1 PCBP2 PCNP PDCD4 PDLIM4 PEA15 PLEC PML PNN POLR1F PPA2 PPAN PPM1G PRKRA PROSER2 PSMD2 RAD23A RAD23B RALY RBM15 RBM17 RBM39 RPS3 RSL1D1 RTN4 SACK1H SCAF1 SEC22B SGPP1 SH3KBP1 SLC12A7 SLTM SNIP1 SOX15 SPECC1 SPTAN1 SPTBN1 SQSTM1 SRC SRRM1 SRRM2 SRSF10 SRSF6 SSB STMN1 SYT16 TCOF1 THRAP3 TJP2 TMEM40 TMX1 TNIK TPI1 TRAFD1 TRIM28 UBE2J1 UBR4 USE1 YAP1 YTHDC1 ZC3H13 ZFP91 ZNF185 ZNRF2 ZRANB2 ZYX

Column: ADVS-12-2402421-s001.xlsx-5a-Unnamed_2
Genes (69): ABCF1 AHNAK BCLAF1 CANX CARHSP1 CCDC86 CCNYL1 CFL1 COPB2 CTNNB1 CTTN DNAH12 FKBP15 FLNA FLNC G3BP1 GRIN2B HDGF HNRNPH1 HSPB1 JPT1 KRT13 KRT18 KRT7 LARP1 LIMA1 LIMCH1 LMNB1 LRRFIP1 LRRFIP2 LSM14A MAP1B MAP3K7 MAP7D1 MARCKS MAVS MISP MORC2 NEDD4L NIBAN2 NPM1 NRDC PATL1 PDE1C PDLIM4 PLEC RAD23B RALY RBM39 RPS3 RSL1D1 SACK1H SEC22B SQSTM1 SRC SRRM1 SRRM2 STMN1 TCOF1 THRAP3 TJP2 TMEM40 TOM1 TOMM22 TPI1 TRIM28 YAP1 ZNF185 ZYX

Column: ADVS-12-2402421-s001.xlsx-5b-Unnamed_2
Genes (87): AHNAK BCL9L BCLAF1 CANX CARHSP1 CCDC86 CCDC9B CD44 CFL1 CNOT12 CTNNB1 CTTN DDX21 EFHD2 EIF2A EIF5B EPPK1 FKBP15 FLII FLNA FUNDC2 G3BP1 GRIN2B GTF2F1 H1-4 HDGF HMGA1 HNRNPH1 HSP90AA1 HSPB1 ITPR3 JPT1 JUN KRT18 KRT6A KRT7 LARP1 LIMA1 LIMCH1 LMNA LMNB1 LRRFIP1 LSM14A MAP7D1 MARCKS MISP MLF2 NHSL3 NIBAN2 NIPBL NOP2 NPM1 NRDC PALM2AKAP2 PATL1 PCNP PDE1C PDLIM4 PLEC PML PRKRA PRRC2C RALY RBM17 RBM39 RPS3 RSL1D1 SACK1H SGPP1 SOX15 SPTAN1 SPTBN1 SRC SRRM1 SRRM2 SRSF10 STMN1 TCOF1 THRAP3 TJP2 TMEM40 TMX1 TPI1 TRIM28 YAP1 YTHDC1 ZYX

Column: ADVS-12-2402421-s007.xlsx-6d-Data_S6d_Data_S5d_IPA_analysis_of_single_cell_proteins_sub-cellular_localization_and_functional_category_of_proteins
Genes (86): ABCF1 AHNAK AKAP11 ARHGAP1 BAG6 BCLAF1 CANX CARHSP1 CCDC86 CCNYL1 CFL1 COPA COPB2 CTNNB1 CTTN DBN1 FKBP15 FLNA G3BP1 GPAT3 HDGF HMGA1 HNRNPA1 HSPB1 ITPR3 JPT1 KRT18 KRT7 LARP1 LIMA1 LRRFIP1 LSM14A MAP1B MAP3K20 MAP3K7 MAP4 MAP7D1 MARCKS MAVS MCM2 MISP NEDD4L NIBAN2 NPM1 NRDC NSUN2 OSBPL3 PDLIM4 PGM1 PLEC PPP1R12A PRRC2C RAD23B RALY RBM17 RBM39 RPS3 RSL1D1 RTN4 SACK1H SEC22B SKIC2 SPECC1 SQSTM1 SRC SRRM1 SRRM2 SRSF10 SRSF9 STMN1 TCOF1 THRAP3 THUMPD2 TJP2 TMEM40 TOMM22 TP53BP1 TPI1 TRIM28 TTF2 UBE2J1 USE1 USP14 YAP1 ZNF185 ZYX

Column: ADVS-12-2402421-s009.xlsx-Fig_5b-Gene
Genes (428): ABCF1 ABLIM1 ABLIM3 ACACA ACIN1 ACSS2 ADD3 AFAP1L2 AFDN AHNAK AHNAK2 AKAP11 ANLN ARFGAP1 ARFGEF1 ARFGEF2 ARGLU1 ARHGAP1 ARHGAP17 ARHGAP29 ARHGEF26 ARID1A ARPC1B ASH1L ATG16L1 ATXN2L BACC1 BAG3 BAG6 BAIAP2 BAIAP2L1 BAZ1A BCL9L BCLAF1 BET1 BET1L C6orf132 C9orf78 CAD CAMSAP2 CANX CARHSP1 CAST CCDC6 CCDC86 CCDC9B CCNY CCNYL1 CCT3 CD44 CDC42EP3 CDK18 CDS2 CENPF CEP170B CFL1 CGN CHAF1B CHD4 CLN3 CNOT12 COL17A1 COPA COPB2 CRYBG1 CTNNA1 CTNNB1 CTNND1 CTPS1 CTTN DBN1 DDB2 DDX21 DENND4C DIDO1 DKC1 DNAJC2 DSP DSTN DYNC1LI1 EDC4 EEF1D EFHD2 EHBP1L1 EIF2A EIF3G EIF4B EIF5B EMD EML4 EPHA2 EPPK1 EPS15L1 EPS8 EPS8L1 EPS8L2 ERCC5 FCHO2 FIP1L1 FKBP15 FLII FLNA FLNC FOXK1 FUBP1 G3BP1 GBF1 GFPT1 GIGYF1 GIGYF2 GOLGA4 GOLM2 GORASP2 GPAT3 GPATCH8 GTF2F1 GTF3C3 GTPBP3 H1-2 H1-5 HCLS1 HDAC7 HDGF HLA-A HNRNPA1 HNRNPA3 HNRNPUL2 HS1BP3 HSP90AA1 HSP90AB1 HSPB1 HTATSF1 HUWE1 IFI16 IFIH1 IRF2BP2 IRF2BPL IRS2 ITPR3 ITPRID2 ITSN1 JPT1 KIF21A KLC2 KLC3 KPNA2 KRT13 KRT18 KRT19 KRT4 KRT5 KRT6A KRT7 KRT8 KTN1 LAD1 LARP1 LARP4 LARP7 LASP1 LIMA1 LIMCH1 LMNA LMO7 LRATD2 LRRC47 LRRFIP1 LRRFIP2 LSM14A LSR MACF1 MAP1B MAP2 MAP3K2 MAP3K7 MAP4 MAP7D1 MARCKS MAVS MCM2 MCRIP1 MDC1 MICALL1 MISP MKI67 MLF2 MORC2 MPRIP MTDH MYBBP1A MYEF2 MYO18A NACA NCAPG NCK1 NCOR2 NDRG1 NDRG2 NDRG3 NEDD4L NELFB NF1 NHERF1 NHSL3 NIBAN2 NIPBL NOP2 NOP56 NOP58 NPM1 NRBP1 NRDC NSFL1C NSUN2 NUCKS1 NUMA1 NUP98 OBSCN OPTN OSBPL3 PA2G4 PAK2 PALM2AKAP2 PARD3 PATL1 PCBP1 PCBP2 PCDH1 PCM1 PCNP PCYT1A PDCD4 PDLIM4 PDLIM5 PEA15 PEX14 PFKFB2 PFKP PGM3 PGRMC1 PGRMC2 PHACTR4 PHF14 PHF6 PHIP PHRF1 PI4K2A PKM PKP3 PLCB3 PLD1 PLEC PLEKHA6 PLEKHF1 PML PNN POC5 POLE POLR1F PPA2 PPAN PPFIBP1 PPHLN1 PPIP5K2 PPL PPM1G PPM1H PPP1R12A PPP4R2 PPP4R3A PRKAR1A PRKAR2A PRKD2 PRKRA PRPF40B PRRC2A PRRC2C PSMD2 PTDSS2 PTMA PUM1 PWP1 PXN RAB11FIP1 RAB11FIP5 RAB3IP RAD23A RAD23B RALGPS2 RALY RAVER1 RBM15 RBM17 RBM39 RBM7 REEP4 RGS3 RIN1 RIPOR2 RMDN3 RNF20 RNF213 RPS3 RPS6KA3 RRAS2 RRBP1 RSF1 RSL1D1 RTN4 RUBCN SACK1H SAMHD1 SCAF1 SCEL SCRIB SEC16A SEC22B SEC61B SEPTIN2 SEPTIN9 SGPP1 SH2D3A SH2D4A SH3KBP1 SHARPIN SHROOM3 SIPA1 SKIC2 SLC12A7 SLC2A3 SLTM SMARCA4 SMC4 SMTN SNIP1 SNRNP70 SNTB2 SON SOX15 SP100 SP110 SPECC1L SPTAN1 SPTBN1 SQSTM1 SRC SRRM1 SRRM2 SRSF10 SRSF6 SRSF9 SSB SSH3 SSRP1 STIM1 STK3 STMN1 STRIP1 STRN3 STX6 SULT2B1 SUMO1 SVIL SYMPK SYNJ2 SYNRG SYTL2 TBC1D15 TCEA1 TCOF1 TERF2IP TG THRAP3 TJP1 TJP2 TMCC1 TMEM40 TMPO TMX1 TMX2 TOMM22 TOMM70 TOP1 TOP2A TOP2B TOPBP1 TOR1AIP1 TP53BP1 TPI1 TPX2 TRAFD1 TRAM1 TRIM22 TRIM25 TRIM26 TRIM28 TRIP10 TRIP12 TRUB1 TSC22D4 TSLIG2 UBAP2L UBE2J1 UBR4 URI1 USP14 USP15 USP8 VAMP7 VCL VDAC1 VIRMA WDR44 WIPF2 WIPI2 YAP1 YTHDC1 ZBTB7A ZC3H11A ZC3H13 ZC3H14 ZC3HC1 ZDHHC5 ZHX1 ZMYM3 ZNF185 ZRANB2 ZYX

Column: ADVS-12-2402421-s009.xlsx-Supp_Fig_6-Unnamed_1
Genes (134): ABCF1 AHNAK ARHGAP1 ATXN2L BCL9L BCLAF1 CAD CANX CARHSP1 CCDC86 CCDC9B CCNY CD44 CFL1 COPB2 CTNNB1 CTNND1 CTPS1 CTTN DDX21 DYNC1LI1 EFHD2 EIF2A EIF4B EIF5B EPPK1 FLII FLNA FLNC FUNDC2 G3BP1 GIGYF2 GPAT3 H1-5 HDGF HMGA1 HNRNPA1 HSP90AA1 HSP90AB1 HSPB1 HUWE1 ITPR3 JPT1 JPT2 JUN KLC2 KPNA2 KRT13 KRT18 KRT6A KRT7 KTN1 LARP1 LCP1 LIMA1 LIMCH1 LMNA LRRFIP1 LSM14A MAP7D1 MAPK1IP1L MARCKS MAVS MCM2 MISP MLF2 MORC2 MTDH MYBBP1A NACA NEDD4L NHSL3 NOP2 NOP56 NPM1 NRDC NSFL1C NUCKS1 OSBPL3 PARD3 PATL1 PCBP2 PDLIM4 PGRMC1 PHF6 PKP3 PLEC PML PNN PPA2 PPAN PSMD2 RAD23B RALY RBM17 RBM39 RPS3 RRM2 RSL1D1 RTN4 SACK1H SEPTIN2 SGPP1 SH3KBP1 SLC12A7 SLTM SOX15 SPTBN1 SQSTM1 SRC SRRM1 SRRM2 SRSF6 SSB STMN1 TCOF1 TFAP4 THRAP3 TJP2 TMEM40 TMX1 TNK1 TOM1 TOP2A TP53BP1 TPI1 TRIM28 UBAP2L UBE2J1 UBR4 YAP1 YTHDC1 ZNF185 ZYX

Column: ADVS-12-2402421-s009.xlsx-Supp_Fig_6-Unnamed_20
Genes (252): ABCF1 ABI1 ADD1 AHNAK AHNAK2 AKAP12 ALDOA ANLN ARHGAP1 ARHGAP17 ARHGAP29 ARL6IP4 ATG16L1 ATXN2L BAG6 BCL9L BCLAF1 CAD CAMSAP2 CANX CARHSP1 CCDC86 CCDC9B CCNY CCNYL1 CD44 CDC42EP1 CFL1 CGN CNOT12 COL17A1 COPB2 CTNNB1 CTNND1 CTPS1 CTTN DBN1 DCAF8 DDB2 DDX21 DKC1 DNM1L DSP DYNC1LI1 EDC4 EEF1D EFHD2 EHBP1L1 EIF2A EIF4B EIF4G3 EIF5B EPPK1 EPS15L1 FIP1L1 FLII FLNA FLNB FLNC FOSL2 FOXK1 FUNDC2 G3BP1 GAPVD1 GIGYF2 GOLGA4 GORASP2 GPAT3 GTF2F1 GTF3C3 H1-2 H1-5 HCFC1 HDGF HID1 HMGA1 HNRNPC HNRNPUL2 HSP90AA1 HSP90AB1 HSPB1 HTATSF1 HUWE1 IRF2BP2 IRF2BPL ITGB4 ITPR3 JPT1 JUN KLC2 KPNA2 KRT13 KRT18 KRT6A KRT7 KRT8 KTN1 LAD1 LARP1 LARP7 LCP1 LIG3 LIMA1 LIMCH1 LMNA LMNB1 LMO7 LRRFIP1 LSM14A MAP1B MAP2 MAP3K7 MAP4 MAP7D1 MAPK1IP1L MARCKS MAVS MCM2 MCRIP1 MDC1 METTL24 MICALL1 MIGA2 MISP MLF2 MORC2 MTDH MYBBP1A MYO18A NACA NEDD4L NEK9 NELFB NELFE NF1 NHERF1 NHSL3 NIBAN2 NIFK NIPBL NONO NOP2 NOP56 NPM1 NRBP1 NRDC NSUN2 NUCKS1 NUMA1 OSBPL11 OSBPL3 PA2G4 PAK2 PALLD PARD3 PATL1 PCBP2 PCNP PDLIM4 PDS5B PGM1 PGRMC1 PGRMC2 PKN2 PKP3 PLCB2 PLEC PML PNN POLR1F PPA2 PPAN PPM1G PRKRA PROSER2 PRRC2C PSMD2 PTMA PTPN7 PUM1 PXN RAD23A RAD23B RALY RANBP2 RBM17 RBM39 RPS3 RSL1D1 RTN4 SACK1H SCAF1 SCRIB SEC22B SEPTIN2 SGPP1 SIPA1 SKIC2 SLC12A7 SLTM SNIP1 SNRNP70 SNW1 SOX15 SP100 SPTBN1 SQSTM1 SRC SRRM1 SRRM2 SRSF10 SRSF6 SRSF9 SSB STMN1 SVIL TBC1D10B TCOF1 TFAP4 THRAP3 TJAP1 TJP2 TMEM40 TMPO TMX1 TMX2 TNK1 TOM1 TOMM22 TOP2A TOP2B TP53BP1 TP53BP2 TPI1 TPX2 TRA2B TRAFD1 TRIM28 TRIP12 U2SURP UBAP2L UBE2J1 UBR4 USP15 YAP1 YTHDC1 ZBTB7A ZFR ZMYM3 ZMYM4 ZNF185 ZYX
